Paper: PMC11813844
Gene lists read by software from the paper's tables and supplementary files (Rummagene). Names were converted to human gene symbols, whatever the organism studied; row order is not kept.

Column: 262_2025_3952_MOESM8_ESM.xlsx-Sheet1-Unnamed_1
Genes (283): AADACL3, AARS1, ABCG1, ABHD12B, ACSBG1, ACTR2, ADA, ADAM21, ADCY2, ADH1B, AKR1B1, ALDH18A1, ALDOA, ALKBH5, ANAPC11, ANGPTL4, AOX1, AP3B2, AREG, ARF1, ARL2BP, ARL6IP4, ARPC1B, ARPC2, ARPC4, ASB15, ATP5F1A, ATP5MC3, ATP5MF, ATP5PF, ATP8A1, BANK1, C16orf78, C17orf58, C19orf38, C3orf80, C9orf85, CADPS, CAPZA1, CCDC70, CCT7, CD44, CD55, CD81, CENATAC, CHD5, CIAO2B, CLEC10A, CLPTM1L, COL1A1, COL1A2, COL3A1, COL6A3, COPB2, COTL1, COX5A, COX7B, CTBP1, DDB1, DEFB104A, DHODH, DIAPH3, DNAJC17, DUOX1, EID2, EIF3I, EIF4A1, EIF4G1, EIF4H, EIF5A, ELOB, ENO1, ENSA, ENTPD4, ERH, ERICH2, FADD, FAM180B, FAM184B, FAM216B, FASLG, FBP1, FGF2, FTMT, GABARAPL2, GATA2, GFRA2, GJC2, GPI, GPR183, GPX4, GRIK5, GSTP1, HDAC7, HDGF, HELLS, HEY2, HMGA1, HNRNPA1, HNRNPA3, HOXA1, HSP90AA1, HSPE1, IDH2, IFNA16, IL17D, INHBA, INSIG1, IQCK, KCNA5, KCNF1, KCNIP1, KCTD20, KCTD4, KDM7A, KHSRP, KRTAP13-2, KRTAP21-1, KRTCAP3, L3MBTL4, LCE3A, LCP1, LDHA, LDHB, LYPD6, LYVE1, MALT1, MAP2K5, MBD2, MDH1, MDH2, METTL6, MFGE8, MICOS10, MKNK2, MPP2, MSI2, MUL1, MYADML2, MYL6, MYO5B, NAA38, NADK, NDFIP1, NECTIN4, NEDD8, NEURL1, NFAT5, NHLRC1, NME1, NME2, NPM1, NRAS, NSG2, NT5DC2, NUDT21, OAZ1, ODC1, OR10G4, OR14A16, OR2L2, OR4C45, OR5A1, OR5M1, OR7D2, OSMR, OTUD6B, OXNAD1, P4HB, PABPC1, PABPN1, PACRGL, PARK7, PARP1, PCBP2, PCSK6, PDIA4, PDIA6, PGAM4, PHB2, PHF24, PITPNC1, PKHD1, PKM, PLEK, PLEKHA4, PLEKHD1, PLET1, PM20D1, POLR2K, POMP, PPP1CC, PPP4C, PRDM5, PRDX2, PRDX5, PRIMA1, PRR23B, PRR29, PRRG3, PSENEN, PSMB6, PSMD2, PSMD3, PTP4A2, RAB5IF, RAN, RANBP1, RAP2A, RASSF4, RBM3, RCC2, REN, RGS10, RGS13, RNASE8, RNPS1, RPS19BP1, RTF2, S100P, SARM1, SCTR, SEC61G, SEPTIN5, SERPINA9, SF3B2, SFRP4, SHOC1, SLC16A8, SLC25A3, SLC25A6, SLC9A3, SLIRP, SMIM23, SMIM8, SMS, SNRPD3, SNRPE, SNX5, SOS1, SP110, SPATA45, SPEF2, SSC4D, SSX3, STARD3NL, STKLD1, SV2B, SYPL1, SYT5, TACC1, TACC2, TBXT, TCP11X2, TFRC, TGIF2LY, THNSL1, THOC6, TIE1, TMEM123, TMEM258, TMIGD2, TNR, TNXB, TOX2, TRAPPC1, TRIM28, TRIM63, TXN, TXNL4A, UBA1, UBE2S, VASP, VDAC3, VEGFD, WNT10B, YBX1, YWHAE, YWHAQ, ZNF114, ZNF404, ZNF501, ZNF74

Column: 262_2025_3952_MOESM8_ESM.xlsx-Sheet2-AARS1
Genes (46): ARPC2, ATP5F1A, ATP5MF, CD36, CD81, CHAD, COL11A1, DDB1, EIF3I, EIF5A, ENO1, FADD, FGF2, GATA2, GP5, GPI, IDH2, INHBA, ITGA7, ITGB7, LAMA1, LAMA4, LDHB, LYVE1, MALT1, MDH1, MICOS10, NFAT5, NUDT21, PABPC1, PABPN1, PARK7, PDIA6, PGAM4, PKM, PLEK, POLR2K, RANBP1, SF3B2, SFRP4, SP110, TACC1, TFRC, TMEM123, TOX2, WNT10B

Column: 262_2025_3952_MOESM9_ESM.xlsx-Sheet1-Unnamed_1
Genes (149): ADAM33, ALKBH6, AMER2, APOBR, ARL6IP4, ARMC3, ATL1, AVL9, B3GALNT1, BCKDHA, BEST1, BFSP1, BNC2, BRD3OS, C12orf57, C1orf216, CAMTA1, CARD6, CBX5, CCDC116, CCDC169, CCDC91, CD300E, CD34, CDK15, CDK4, CFAP20, CGREF1, CNIH1, CNKSR1, CNN1, CRYBB2, CST11, CTAG2, DARS1, DCLRE1B, DNAAF4, DNAH7, DNAJB14, DYNLT3, EFHC1, ELP1, ELP2, ERI2, FBL, GALNT13, GATM, GCH1, GPD2, HCFC2, HOXB8, IBSP, IL22RA1, IL2RA, IL2RB, INSYN2B, IQCC, ITGA5, KCNJ10, KCNJ4, KDELR3, KRTAP20-3, LAMP1, LDLRAD2, LIMD2, LMBR1, LRP4, MAP2K2, MAP3K7, MCTS1, MDFI, MEAF6, MOSPD1, MRPS7, MVP, NDFIP2, NEK1, NONO, NRCAM, NTM, OR6C65, OR7D4, OR8B2, OR9G9, P2RX5, PBX3, PCBP2, PCGF2, PDPK1, PGM2, PLEKHH3, POLE3, PROKR2, PROSER2, PSME1, PTGDS, PTK7, PYHIN1, RAB12, RBM22, REXO5, RGS18, RHOXF2, RPL10A, RPL15, RPL21, RPL27A, RPL30, RPL4, RPL9, RPLP1, RPS26, RPS3A, RSPO3, RUNX2, S1PR5, SEMA6A, SERPINB3, SERPINE1, SF3A1, SIRAL2, SLC26A6, SLC35E3, SMDT1, SNX27, SNX8, SPHK1, SPPL3, SRMS, STAMBPL1, STARD8, SUGT1, SV2C, SYCE1L, TACC3, TAS2R46, TBC1D4, TMEM63C, TRIM17, TRIM36, UCP3, USP14, VHL, WDR87, WNT2, ZNF227, ZNF264, ZNF503, ZNF646
